Paper: PMC7291922
Source: Rummagene, which extracts columns of genes from supplementary tables. Genes are given as human symbols even where the study used another organism, and not in the table's order.

Column: main.nxml--Trmt_group
Caption: cm, whereas plants in line C20 (cryo-treated) had the longest vine length (26.56±7.04 cm) **Table 2**  Performance of control and cryo-treated TDr 2269 plants under greenhouse conditionsCTRLC1C2C5C8C9C10C11C13C18C20
Genes (7): BBS9, C9, C5, SUPT20H, C2, C12orf57, CTRL
